Source: Rummagene, which extracts columns of genes from supplementary tables. Genes are given as human symbols even where the study used another organism, and not in the table's order.

Genes (7): AKT1 NR1I2 GAPDH SLC2A2 GPBAR1 SLC5A1 NR1H4
Column: JCMM-24-12848-s001.doc-2-Antibody_1
Caption: the presence of biliary tract obstruction. The detailed clinical information was summarized in Table **S1**  Supplementary Material  Click here for additional data file

Paper: PMC7686993
